Paper: PMC12023656
Source: Rummagene, which extracts columns of genes from supplementary tables. Genes are given as human symbols even where the study used another organism, and not in the table's order.

Column: 12967_2025_Article_6427.nxml-Table_1-Genes
Genes (16): LGR6, ITGB8, ACTB, CX3CR1, AXL, MMP13, MERTK, CASP3, COL2A1, SERPINA1, ELMO1, GAPDH, TYRO3, BCL2, BAX, THBS4
